Paper: PMC7982406
Source: Rummagene, which extracts columns of genes from supplementary tables. Genes are given as human symbols even where the study used another organism, and not in the table's order.

Column: fimmu-11-629726.nxml--Gene_Name
Caption: listed as biologically active in the homo sapiens MEROPS database (61) is shown in **Table 1**  List of proteins with proteinase sequences identified in SF of PsA, OA and RA patientsCTSDCASP14CTSZGGHCTSSCTSBSHHBLMHCPB2LAP3MMP8MMP3MMP1MMP2MMP9NPEPPSANPEPACECFDPRTN3ELANECTSGPRSS33CFHF9PROCCTSAHABP2CFIF12F2F11HGFACKLKB1C1SLTFMASP1C1RC2CFBDPP4PLG
Genes (42): ACE, ANPEP, BLMH, C1R, C1S, C2, CASP14, CFB, CFD, CFH, CFI, CPB2, CTSA, CTSB, CTSD, CTSG, CTSS, CTSZ, DPP4, ELANE, F11, F12, F2, F9, GGH, HABP2, HGFAC, KLKB1, LAP3, LTF, MASP1, MMP1, MMP2, MMP3, MMP8, MMP9, NPEPPS, PLG, PROC, PRSS33, PRTN3, SHH
